Paper: PMC4776126
Source: Rummagene, which extracts columns of genes from supplementary tables. Genes are given as human symbols even where the study used another organism, and not in the table's order.

Column: fncel-10-00044.nxml--Affected_gene
Caption: Protein aggregates are chief characteristics of many neurodegenerative diseases, including ALS (Blokhuis et al., 20**1**)  ALS genetics reflect a trend in impaired autophagic and mitochondrial pathwaysUBQLN2SQSTM1C9ORF72VAPBOPTNVCPDCTNTARDBPSOD1CHCD10
Genes (7): OPTN, SOD1, SQSTM1, TARDBP, UBQLN2, VAPB, VCP
